Paper: PMC11601912 (part 1 of 2)
Gene lists read by software from the paper's tables and supplementary files (Rummagene). Names were converted to human gene symbols, whatever the organism studied; row order is not kept.

Column: jciinsight-9-184739-s221.pdf-2-CDH5
Genes (24): CSF3R, CD3G, MYH11, VWF, CD14, KRT8, S100A9, S100A8, TPSB2, SORL1, KRT18, EPCAM, LUM, FCGR3B, NCF1, TPSAB1, CD68, CPA3, DCN, CSF1R, CDH1, CD3D, ACTA2, COL1A1

Column: jciinsight-9-184739-s221.pdf-13-Unnamed_4
Genes (28): IL1RN, BPIFB1, COL1A2, CHSY1, LRG1, TNFAIP6, WFDC2, SLPI, ADM, OSM, TGM2, CD44, TNFSF13B, CXCL8, MGP, BPIFA1, SRGN, ANXA1, JCHAIN, CCL4L2, CD14, IL1B, IL1R2, CCL4, LCN2, CXCL1, MIF, ISG15

Column: jciinsight-9-184739-s222.xlsx-Supplemental_Table_2-Supplemental_Table_2_Filtered_genes_in_scRNA-sequencing
Genes (13): MT-CO3, MT-ND3, MT-ND4, MT-ND1, MT-ATP6, MT-CO2, MT-ND6, MT-ND5, MT-ND2, MT-ATP8, MT-CYB, MT-CO1, MT-ND4L

Column: jciinsight-9-184739-s222.xlsx-Supplemental_Table_2-Unnamed_1
Genes (98): RPL8, RPL27A, RPL35, RPL32, RPL22, RPL39L, RPL37, RPL10, RPL30, RPL7, RPS16, RPL18, RPL22L1, RPS6KL1, RPL6, RPS3, RPS3A, RPS19BP1, RPS14, RPS29, RPL7A, RPS15, RPS4Y1, RPS21, RPL23A, RPS6KA5, RPS13, RPS24, RPL35A, RPS2, RPL39, RPS27, RPS10, RPL3, RPL29, RPS6KA1, RPL10A, RPLP1, RPL7L1, RPL41, RPS7, RPL31, RPS11, RPL28, RPS6KB2, RPS27L, RPS5, RPS6KA3, RPS23, RPS27A, RPS6KB1, RPL13A, RPL5, RPS4X, RPL36AL, RPLP0, RPS18, RPL19, RPL37A, RPL23, RPL11, RPS20, RPS6KA2, RPL13, RPS28, RPS8, RPL26, RPL34, RPSA, RPL4, RPL24, RPL14, RPLP2, RPL18A, RPL15, RPL9, RPS25, RPS15A, RPS6, RPL21, RPL27, RPL3L, RPS17, RPS6KC1, RPL38, RPL17, RPS26, RPL26L1, RPS10-NUDT3, RPS4Y2, RPL12, RPS6KA4, RPS19, RPS9, RPL36, RPL36A, RPS12, RPS6KA6

Column: jciinsight-9-184739-s222.xlsx-Supplemental_Table_3-Unnamed_4
Genes (5): CD163, AIF1, CD68, CD14, CSF1R

Column: jciinsight-9-184739-s222.xlsx-Supplemental_Table_3-Unnamed_6
Genes (6): FCGR3B, CSF3R, S100A9, SORL1, S100A8, NCF1

Column: jciinsight-9-184739-s222.xlsx-Supplemental_Table_4-Supplemental_Table_4_Primers_used_for_quantitative_PCR_analysis
Genes (13): GAPDH, OSM, IL4R, POSTN, IL17RC, IL2RG, GUSB, IL13RA2, IL17RA, MX1, OSMR, IL13RA1, CCL26

Column: jciinsight-9-184739-s222.xlsx-Supplemental_Table_8-Supplemental_Table_8_The_differential_expressed_genes_of_neutrophils_between_the_neCRSwNP_and_the_PB_group
Genes (1336): PAIP2, CCND3, CMTM2, PJA2, SP140, RUBCNL, NCF1, CLIP1, MAP3K1, FCGR3B, FGL2, PLEKHB2, TAF10, DOCK2, KDM6B, CSRNP1, KMT2E, BBX, YWHAB, BIN3, EVI5, HERC4, HECW2, NCOA1, ZNF148, SP3, PLEKHO2, BLTP3B, PPP6R2, ARL5B, SMURF2, LPCAT1, PKM, SERP1, HMGN2, PFN1, GPR155, CDK14, THBD, SLC11A1, CWC25, STAT6, BCAS2, TNIP1, SLA, MTMR3, RALY, PPP1R2, ZDHHC18, DECR1, HBP1, ISCU, XAF1, CHSY1, PAN3, CD82, SUB1, PHIP, NCOA3, GBE1, RSF1, HERC1, SLC44A2, KDM5A, TLR2, LBR, CCR1, AGO3, WASF2, CNBP, S100A11, MOB3A, USP32, C1orf56, TMCC1, IKBIP, MICAL2, TAX1BP1, EPG5, CDA, HNRNPA2B1, ETF1, SRGN, NLRC4, ACOT9, CDKN2D, WTAP, RNF38, ANXA3, NT5C2, PYCARD, ABCA1, PLBD1, TYROBP, NLRC5, IFITM2, AKNA, PPM1B, NPTN, MAX, SLMAP, RC3H1, SYNJ1, MIDN, SYTL3, H3-3B, FMNL1, VMP1, G0S2, NR3C1, CRLF3, NAPA, SPPL3, MEF2C, ELMO1, SOD2, ZCCHC2, SCAF11, SLC66A2, RAB2A, RNF169, ATP6V0D1, EPS15L1, MYO1F, PSTPIP2, BRAF, OSM, PIP4P2, ARHGDIB, CD74, LILRB2, TSC22D2, MYL6, GPCPD1, PUM2, TRAPPC5, HLA-B, STK3, SPI1, SYF2, SPAST, RAP1GAP2, SYNE2, UBAP1, HDAC4, DHRS7, EIF4E3, CSTA, CERT1, NFYC, ABTB1, PLEK, TMA7, SDCBP, TLE4, KPNA1, ADD3, IFI30, IVNS1ABP, FLI1, CORO1A, MAP2K1, MT2A, CMIP, TZMP1, MSRB1, DMXL2, RGS18, MAP3K2, TNRC6B, ATXN1, SNX27, QTMAN, SMPDL3B, UQCR10, NFE2L2, APOBEC3A, INKA2, TNFAIP3, MYLIP, ZEB2, ARHGEF18, CD93, COTL1, PTPN2, GPAT4, CDK13, RAC1, UTRN, RIPOR2, RBM23, MEGF9, IL1RN, CYBA, LPCAT2, ANXA11, ZNF276, RBM33, IDS, LRRFIP1, RASSF2, SH3BP5, CCDC71L, MARK2, S100A12, TYMP, DAPK2, FFAR2, STK40, H3-3A, MORF4L2, GCA, SNX10, DTNBP1, HCAR3, CELF2, AHCTF1, MIER1, DOCK8, HSDL2, ASAP1, RFFL, PIK3CD, LSM14A, PRKDC, GNG5, LMTK1, CREM, ATF6, UQCR11, IST1, MAPK1, ELAPOR1, CD83, ASXL2, ATP6V1D, SLC22A15, PPP1R3B, DENND4A, EIF2AK3, NR4A2, FTL, FCHO2, WSB1, CCPG1, CD37, IER2, TPI1, SEPTIN7, LGALS3, EXT1, SQSTM1, MYO9B, RHOG, STXBP3, CXCR1, ZZEF1, SH3BGRL3, SGK1, CELF1, CUL3, TNFRSF1A, DNMBP, EP300, PSMA1, DHRSX, CD14, PELI1, RASSF3, PFDN5, DUSP1, SAMHD1, ATRX, VPS37B, ARPC5, RILPL2, CDK19, CYRIA, UBA52, PLCL2, BACH1, FRY, TSC22D3, IL6ST, CEP350, SPTLC2, STAT1, MCTP1, NINJ1, CTBS, EIF4A1, ATP5F1E, ACSL1, HEBP2, FAR2, ACSL5, PPFIA1, MLKL, SLC49A4, FBXO33, HSPA5, PPM1A, CCDC69, RUNX1, CYP4F3, TNFRSF10C, KIF13A, ZFP36L1, ABCG1, GRINA, COX6B1, AFF1, ITM2B, CLEC12A, CPD, RALGAPA1, ARID4B, YY1, KRT19, OXSR1, PITPNA, RSBN1L, GTF2I, ADAM10, NPEPPS, GNS, CDK17, SELL, AOAH, KREMEN1, ERLIN1, CREBBP, BANP, HLA-F, MX2, NOD2, VCPIP1, BTBD19, PAPSS1, KATNBL1, FLOT2, CARD8, FKBP5, BPTF, NFKBIA, ARL15, IFI6, OSBPL2, OSBPL11, ADGRE5, MPPE1, MSN, CSDE1, NAMPT, AMD1, RYBP, CAP1, RAP1A, NFKB2, COX5B, BCLAF1, SAMSN1, BPIFB1, ISG15, SYAP1, IL1R1, PPP1CB, PDE3B, SOS2, PSME4, OSBPL9, CCNI, TRIM22, GK, LPGAT1, EXOC6, FOSL2, PIK3CA, HNRNPH2, KDM7A, STK4, WASHC4, ZNF277, SH2D3C, RB1, ANKRD17, DIAPH1, TCP11L2, TRAPPC9, FOS, PSME1, AIF1, VPS8, KHDRBS1, CFD, SNX13, SECTM1, TPK1, SULF2, ARHGEF40, FCGR3A, PITPNC1, SNAP23, N4BP2L2, RAP1B, PTP4A2, GNG2, MIF, PNPLA8, SKP1, LIMS1, MME, MGAM, ZNF638, ZNF429, USP10, XPO6, CYSTM1, BLOC1S1, PARP9, MAML2, RAB5A, CD55, NUB1, LYN, NOP10, PTPRC, GBP1, KDM6A, PRKCH, FCER1G, IL18R1, TBXAS1, CCNH, CHIC2, IGSF6, MCEMP1, DCP2, GSK3B, RNASET2, EGLN1, STX7, HSH2D, CCNG2, HSPBAP1, TPM4, TRIM69, USP3, TNFSF13B, CSF2RA, PPM1F, TRIM38, CIB1, PLAUR, IP6K1, PATL2, ABI1, CPPED1, PDE4B, SERPINB1, RLF, BAZ2B, ACTN4, RAB27A, ANKRD11, AZIN1, NDEL1, PSMA7, IFI16, GPR65, RAB11FIP1, LIN7A, JUNB, GLUL, MANBA, LIMK2, CEBPB, MPZL1, NUP98, GMFG, ANKRD13A, EIF1, EMP3, FAM120A, DOCK11, SNRK, TSPO, ZNF407, DDX21, NCOA4, SCAF8, CLEC4E, EIF4G3, UBN1, MED13L, RNF213, DNAJA1, NSMCE2, SEC14L1, ARF4, TLR4, AIM2, TAB2, ORAI2, TMBIM4, EPHB1, ETV6, SUPT4H1, BMAL1, CCL4L2, SVIL, DDIT4, RNF19B, RPGR, KCMF1, LCP2, BCL3, TMX4, ABHD3, SERPINB9, RBPJ, IL1RAP, SEMA4D, SPOPL, STK38, LY96, TBC1D1, BOD1L1, HNRNPA3, SON, QPCT, HPS5, TBC1D15, TRAF3IP3, MKNK1, LRRK2, MNDA, PTMA, CSNK1A1, ZMYM2, SIRPB1, ELL2, BICRAL, LST1, DDX60L, XRCC5, SETD2, IPCEF1, RABGAP1L, USP25, SORL1, SERF2, TMEM50A, LTB, MBP, KMT2C, PCBP2, HLA-DRB1, CREB5, MKLN1, ITPK1, FGD4, DNAJB6, ZNF217, FOXP1, XRN1, NUP153, STXBP2, PPP1R10, USP4, FRAT2, COP1, MYL12A, TAP1, JAK1, MARK3, SLPI, RNF144B, ZSWIM6, CALM3, HIF1A, NUP50, RAB18, SH3KBP1, CSF2RB, TIMP1, PRKCB, ARID1B, ARLN, TRAF3, FBXL5, IL6R, NBN, STK10, ARPC3, SELPLG, HAPSTR1, ZC3HAV1, COQ7, ATG3, IRAK2, H2AC6, MTPN, XIAP, ACTG1, FCGR1A, TLN1, KLHL5, GBP4, SEC62, COX8A, STAT2, OGFRL1, SLC16A3, TGFB1, COXFA4L3, SH3GLB1, IRAK3, TBC1D5, GTF2B, GPBP1, CACUL1, RELL1, LRG1, ZHX2, IRAG2, PPP1R12A, NR4A3, USP34, PIP4K2A, VPS13B, RAB1A, SRPK2, RAPGEF2, TAOK1, NR6A1, IRF1, BIRC3, SETX, HNRNPF, CXCL8, TRIR, GLRX, FAR1, FOSB, EVI2A, ENO1, PYGL, FPR1, PDZD8, NFKBIZ, GPSM3, ZNF652, PIAS1, CD48, ITGAX, PPIF, WDR26, DGLUCY, PSME2, UBAC2, ACAP2, CCDC186, CNTNAP3, FNDC3B, ANKRD22, YBX3, ZFAND6, KLF7, CREB1, IL4R, SLC9A8, P2RY14, JUND, BASP1, TGFBR2, LMBRD1, PLAGL1, RESF1, WNK1, MCU, MAST3, CCNJL, HLA-C, SSR4, FKBP1A, ENSA, RNF145, PRR13, RSAD2, FTH1, NLRP1, OGA, MMP24OS, KANSL1, RB1CC1, NEK7, IL1R2, LITAF, SLC45A4, SARAF, TAOK3, EIF4A3, ADGRE3, EEPD1, ELF1, TANC2, FNIP1, CDV3, ATP5ME, RABGEF1, PTAFR, RTN3, GABARAPL2, MBNL1, NIBAN1, PAFAH1B1, PADI4, OST4, TNRC18, ZNF438, RAB11A, PLB1, GSTP1, MMP25, ZEB1, SIRPB2, ATOSA, RNF111, INPP5D, PFKFB4, MXD1, LACTB, RNF10, TNFAIP6, PPP1R18, C9orf72, RP2, LGALS8, AQP9, TRAPPC8, ATP6V0B, MAP4K4, RCOR1, SCARF1, ATP5MJ, NDUFA1, ADGRE2, DGCR2, CPEB2, ALDH1A2, PLK3, KDM4B, NFKB1, ATP13A3, ACTR3, NCOR1, LRRFIP2, TOM1, AVL9, CD53, CR1, SESN2, MAP3K8, ZNF33A, ARIH1, IL2RG, SLC2A3, DDX3Y, ZNF586, IL17RA, SLC25A13, STK38L, PPP2R5C, AGO4, OSER1, PKN2, CCL4, RALBP1, RRP12, MX1, LCN2, SHOC2, DENND3, NOTCH2, MORF4L1, ATP5MG, PARP8, ARHGAP25, NAIP, JOSD1, SAT1, EHD1, SCLT1, MPZL3, SPEN, TRIM33, RAF1, EVI2B, S100A4, WIPF1, LYST, KPNB1, PPP1R21, NCOA2, YPEL3, GATAD2B, UMAD1, IL18RAP, BATF, PPP2R5A, TIMP2, HIPK1, CD44, DDX6, CD274, PPP1R15A, UBE2J1, CXCR2, ICAM1, CXCR4, COX7A2, LILRA5, CSGALNACT1, PGD, APOL6, GNAI3, DUSP2, CBL, TFDP1, INTS6, DNAJC3, RNF149, DPEP2, BABAM2, SUMO2, MAPRE1, TENT2, BTG2, NIN, IPMK, RAB20, SKAP2, H2AZ1, CCL3L1, S100A6, STEAP4, ALPL, BAZ1A, NABP1, CTSD, FBXL20, FGGY, UTY, MBD2, CTDP1, YIPF4, JDP2, ZFP36, PECAM1, FGD3, STK17B, EAPP, RARA, LDHA, PILRA, RHOH, BTNL8, PIK3AP1, KCNE1, ATG16L2, PAK2, ACTR2, TMCC3, TNKS, MAML3, CDC42SE1, GATAD2A, CHD1, TUT7, CYB5R4, JUN, GNG10, MTHFS, FNBP1, B3GNT5, TRERF1, FOXO1, TACC1, NSD1, AP3B1, UBXN2B, PPP1R15B, ATP6V1A, ERI1, RTF1, VOPP1, PPP1R12B, PIK3CG, NUP214, TRAK1, PPP4R1, NFAM1, ARB2A, SRP14, ST8SIA4, HSD17B11, SENP6, REL, SSH2, TRIB1, RNF24, MBOAT2, GTPBP1, IFIH1, GMCL1, IQGAP1, ARRDC3, AGTPBP1, LMNB1, SRSF3, STAG2, ACTN1, EPC1, ARID4A, CFLAR, IGFBP7, NSD3, MARCKS, PELI2, CXCL1, HLA-E, ITCH, HLA-DRA, MYCBP2, NSMAF, MEFV, ZNF292, WAC, ERN1, CALM1, KIAA0232, BRI3, FAU, BRWD3, VNN2, TAFA2, OAZ1, SOCS3, MDM2, TMSB4X, DYNC1LI1, IFITM1, CAMK2G, FOXN3, SPATA13, P2RY13, UQCRB, ARHGAP9, SH2B2, CTBP2, UBE2G1, PXN, RIPK2, RAPGEF1, ARPC1B, WWP2, LSP1, CCNDBP1, GABARAP, SLCO3A1, BTF3, TMEM164, MIA2, PARP14, P4HA1, ITGAL, PER1, TXN, MDM4, SENP7, SYK, PHF3, CKLF, HINT1, CXCL16, HSP90AA1, TRPS1, TANK, MAFF, PLSCR1, ALOX5AP, MAP3K5, STK17A, MEF2D, VAV1, RNF138, CYTH4, HERC3, CAMK1D, ICAM3, APAF1, CPQ, MECP2, CNN2, TPT1, ADGRG3, SMURF1, MAP2K4, ASPH, HYCC2, EPSTI1, TRIM25, CCM2, SUPT6H, CPEB4, UBR1, TPR, PPP3R1, CNOT6L, AREL1, ITSN2, CD46, POR, EGR3, NDRG1, ST6GALNAC3, IRS2, MARF1, ATP6V1C1, ARPC2, CHD2, ARFGEF1, GNA13, TG, ATG2A, FRYL, ADK, TSG101, EGR1, FKBP8, CD302, PCMTD1, IGF1R, BCAS3, JARID2, MCL1, NPL, NLRP12, ETS2, CST3, COPA, RIGI, RBP7, FRMD4B, HMGB1, WFDC2, RELB, S100P, SPDYA, TAGAP, IRF7, KRAS, GLIPR1, IER3, SIPA1L2, NFATC3, KDM3B, PACS1, PHACTR1, MTMR10, GALNT7, RCSD1, SH3BGRL, XYLT1, UBE2L6, ZNF106, UIMC1, ST3GAL4, SKIL, THRAP3, PLXDC2, PTPRE, IFIT2, ACOX1, JAML, ROCK1, NT5C3A, RALB, SIK3, R3HDM2, TBC1D8, CSGALNACT2, BPIFA1, RICTOR, IQGAP2, CNPY3, TNFAIP8, ATG7, HERC5, HP1BP3, ANP32A, SERPINB3, RUNX2, C5AR2, BIRC6, VSIR, RBKS, SGMS1, PTPN6, ARHGAP30, CHST11, TPM3, COL1A2, PGS1, MACROH2A1, SMCHD1, GLT1D1, SERINC3, NOTCH1, NDE1, CALM2, CEP63, PAG1, FCGR2A, AKAP10, TKT, UPF2, TCF25, RFX2, ARID5A, ARPC4, MGP, IGF2R, DSE, PIM3, CIRSR, SNX6, ZNF267, HLA-A, STAT3, LPIN2, TRMO, PPP6R3, TPST1, RFLNB, SAMD9L, OSTF1, SEL1L, JCHAIN, TMEM154, VPS4B, KCTD20, ERBIN, MYO5A, PDK3, GADD45B, ACSL4, DHX34, GBP5, ATF7IP, ARAP1, ZNF445, RANBP2, ELOB, RAB7A, UBE2D2, CD63, RSBN1, HELB, TECPR2, PHTF1, NHSL2, TMEM65, STIM1, CAB39, FCAR, FLOT1, SMAP2, DOCK4, GAB1, SLC25A37, IFNAR2, SRPK1, ENTPD1, QTGAL, PFKFB3, ANKRD44, CASP4, ARID1A, WAS, KIDINS220, ABHD2, LAMTOR4, DTX3L, ZNF516, KLF2, UBL5, USP15, S100A8, TPD52L2, FAM13B, UBR2, DICER1, OSBPL8, CTSS, UBE4B, TAGLN2, TRANK1, SSBP2, JPT1, MCF2L2, HCAR2, C18orf32, MICU1, SEC24B, UGCG, TM9SF2, HIVEP2, PTGS2, FAM53C, NLRP3, TNFRSF1B, DYRK1A, CHMP4B, TBC1D7, NCF2, STXBP5, SBNO2, BCL2A1, PTBP3, GPR132, LYZ, TBL1XR1, KLF3, TUBA1C, PDS5B, TBC1D14, SF1, CHMP3, TMEM140, LIMD2, FAM107B, MSL1, LY6E, R3HDM4, ACSL3, MED13, GLA, GRK2, MAP3K20, DGAT2, RNF130, BLOC1S6, TALDO1, MYADM, PTK2B, TMEM131L, EPB41, IFITM3, WAPL, PICALM, KIF1B, PLIN5, PLCG2, GIT2, BID, DENND5A, WDFY2, GBP2, BLTP1, SLC8A1, DNAH17, BIN2, RNASEK, CCNL1, IL1B, OAZ2, CASS4, RAD21, SMG7, NIPBL, ADM, IRF9, LCOR, GNAQ, STX3, NDUFB1, ARHGDIA, STAG1, PPP3CA, REPS2, GRAMD1A, IFIT3, FBXO34, CYTH1, YPEL5, RHOA, FGF13, CD59, PTEN, RBL2, RERE, ANKRD13D, COX4I1, TREM1, KCNJ2, NFIL3, ANXA1, VPS9D1, COPE, HIPK3, RASA2, CCDC125, CNOT1, ATP11A, MYH9, MAPKAPK2, ISG20, PNISR, RHOQ, RBM25, CDC42, VAV3, CASP8, TBL1X, IFI27, MAP3K3, BCL6, PCNX1, DENND10, APC, TUBA1B, DAPP1, MAPK14, FBXW7

Column: jciinsight-9-184739-s222.xlsx-Supplemental_Table_9-Supplemental_Table_9_The_differential_expressed_genes_of_neutrophils_between_the_eCRSwNP_and_the_PB_group
Genes (1141): PFKFB4, ZNF33A, SLC15A4, GPSM3, TMA7, SNX13, SVIL, MCL1, TLE4, RASSF3, TBC1D22A, UBL5, IL6R, MIF, ARFGEF1, MCTP2, WTAP, SYK, FLI1, KPNA1, SHKBP1, SYNE2, S100A12, CCPG1, ATP6V1A, NMI, MAML3, CTSC, FYB1, DDX6, PHLPP1, TSG101, PIP4K2A, MAPRE1, UBE2G1, ATP5F1E, RHOH, PTEN, ARL15, DAPK2, ITGAL, NR4A2, RNF138, ATP11A, HIPK3, ELAPOR1, S100A11, SELENOK, CREB5, SCAF11, USP32, LCP2, NCF1, DOCK8, CCL4L2, HCK, WDR1, HSPA6, CSF3R, ST3GAL2, MPZL3, LRRFIP1, CNN2, SH3KBP1, GAB1, ABHD2, CASP8, IGSF6, SELL, NIPBL, PJA2, SDCBP, RUBCNL, RB1, TNRC18, DDX17, KDM3B, MKLN1, C9orf72, AFF1, NHSL2, MIER1, STXBP3, RLF, DPEP2, SRRM2, ADGRE2, CLASP1, ITPK1, NFKB2, VTI1A, LIN7A, NCOA2, PAK2, PHIP, SCLT1, HIP1, HP1BP3, CPPED1, DUSP1, SNAP23, PLXNC1, UBR2, MKNK1, IVNS1ABP, PLEK, FOXO1, SPG11, IL4R, TMOD3, ARHGAP26, PPM1A, PIK3CG, AGTPBP1, CRLF3, SRP14, CSTB, BBX, IL1R2, PTMA, SP3, JAML, B3GNT5, GIMAP4, G0S2, USP3, SAMD8, EAPP, MSRB1, ALPK1, SERINC3, TNFAIP8, TUBA1C, CCL3L1, GLT1D1, TBC1D5, PPP4R1, FNIP1, GNS, PTBP3, CHCHD2, ZFP36, CDA, PHF20L1, ZHX2, TMEM50A, SH3BGRL3, EEF1A1, DYSF, BTG2, MBNL1, BMAL1, IRS2, KHDRBS1, CD63, MBD5, ANXA1, USP4, PPP1R2, HEBP2, TNFAIP3, BMP2K, UBE2D2, GNAI3, MIDN, IP6K1, PLCG2, TMEM71, SLC49A4, KANSL1, NR3C1, LSP1, TNFRSF1A, ZFAND6, IQSEC1, MSN, ACTB, KIAA0825, RALGAPA2, PTGS2, PELI1, S100A6, THRAP3, TMEM154, RELL1, YTHDC1, STEAP4, EIF4E3, SP100, MARK2, GPR65, SLC44A2, ACTN4, CAST, APC, SPPL3, CMTM2, GMCL1, FAM120A, ANKRD17, TRERF1, HSP90AA1, SEMA4D, PPP1R18, ZEB1, CHD1, STXBP2, NAIP, HERC3, ATP5ME, MRTFA, XRN1, JCHAIN, PHF21A, TRAK1, TMBIM4, LIMS1, S100A8, WDR26, OAZ2, IQGAP2, ADGRE3, SAT1, CLIP1, IL1R1, NLRP3, LSM14A, TPM4, SOS2, NCOA1, SARAF, ENTPD1, PRKCH, ETS2, FAR1, CPEB2, SNX27, PDK3, MICAL2, MAP3K2, PPP2R5C, LMBRD1, RERE, ITSN2, CD69, CREBRF, OSTF1, NLRP1, ZC3HAV1, IFNAR2, TMEM140, TAB2, KLF7, FOXO3, EGLN1, UBR1, VPS8, ACSL3, CNOT1, MICU1, IER3, DGLUCY, IGF1R, FRY, IL1B, RC3H1, NCOA3, ATG16L2, ATP2B4, RNF38, CAB39, ENO1, BCL6, OSBPL8, WAPL, PLAGL1, KLF3, RBKS, C5AR2, CAMK2G, FBXO33, NUP58, NUP50, FAM53C, NFKBIA, SPOPL, FCHSD2, KATNBL1, PPP3R1, ZNF292, SRGN, ARHGAP9, MAP2K4, STK10, RALY, PIK3R5, CDC42SE1, GAS7, PIP4P2, DENND10, RUNX2, ARF4, FTH1, TAGAP, SIPA1L1, JAK1, RRP12, PPP1R15B, PELI2, ARPC3, TMEM164, KAT6A, KCMF1, PHACTR1, PPP1R21, SHOC2, NT5C3A, DNAJC3, LST1, CXCL8, USP25, GMFG, YPEL3, STAT3, SLC8A1, WWP2, RBL2, B4GALT5, CARD8, SETD2, RAB20, SLC6A6, BPTF, MARK3, ARPC1B, HCAR3, ARAP1, TM9SF2, EP300, RBM23, MTPN, ADM, ARID4A, TPT1, LPCAT2, SLC11A1, CYP4F3, JUN, ALPL, DENND5A, TMCC3, GABARAPL1, EIF4A3, CEBPB, OSBPL11, FGL2, CYSTM1, SIK3, ZFC3H1, NARF, CELF1, RNF169, CORO1A, CD46, ADGRG3, CPQ, DENND3, SBF2, EIF1, MAML2, GLUL, FCGR3A, ALOX5AP, CCR1, BTG1, FOS, TAOK3, RILPL2, RAB5A, SLC12A6, GIT2, PPP1R3B, MYO1F, KDM2A, INPP5D, MDM4, MMP25, IRAK3, CAPZA2, KDM5A, LMTK2, HIF1A, RBP7, RHOA, TNFAIP2, ARFIP1, RAB2A, NUP98, CIRSR, ACTR2, TALDO1, CCNG2, BICRAL, PDE7A, NFE2L2, IFIT3, TRAF3, LBR, UBE4B, SLPI, EXOC6, DHX34, SEC62, RAF1, DHRS7, MXD1, NBN, TREM1, JDP2, PHF3, STXBP5, TRIM38, H2AZ1, TENT2, PYCARD, MAP2K1, SMCHD1, SEC14L1, SPAST, TAGLN2, FOXP1, AZIN1, CCL4, ZNF586, NEK7, FKBP8, CNPY3, MEF2A, BCAS3, MYADM, BASP1, MBOAT2, MPZL1, RBM25, PLCL2, NFKB1, GATAD2A, ACTR3, TPI1, GATAD2B, CCNI, ST3GAL4, CD93, UTRN, TPR, PLK3, SRPK1, MSL1, BANP, PPIF, HSDL2, MTMR10, SMURF2, VNN2, SLMAP, TIMP1, SULF2, EXT1, GTF2I, IER2, EGR3, HBP1, CFLAR, WAC, GPR155, CHD4, REPS2, CSTA, PDS5B, MYO9B, HIVEP2, SSH2, FRAT2, TBXAS1, PACS1, RNF144B, MARCKS, PSMA1, PITPNA, SENP6, WDFY3, PNPLA8, C5AR1, ADK, EVI2A, CREB1, KIAA0232, DGCR2, ABHD3, VAPA, ST8SIA4, IPCEF1, STAG1, SEL1L, NABP1, MBP, PUM2, PAG1, RNF130, MAP3K1, SF1, TBL1X, FBXL5, CPEB4, TNFAIP6, CHURC1, PRKDC, ANP32A, XRN2, FPR2, LCOR, CSDE1, LAMP2, TMEM131L, TAX1BP1, TGM2, DHRSX, SPEN, XRCC5, AGO4, JPT1, INKA2, IL13RA1, HSD17B11, CD302, ZCCHC2, HLA-A, SIRPB1, GBE1, RPGR, RESF1, NFAM1, APBB1IP, RAB31, BIRC6, TYROBP, TGFB1, APAF1, SLA, BIN3, PPP1R12B, BCL2A1, MARF1, SNRK, ANXA3, MTMR3, PFKFB3, SERP1, PRKD2, ATP5MG, CD53, EPB41, EHD1, STK17B, PER1, RNF10, CSRNP1, PCMTD1, UVRAG, RFFL, JARID2, NFATC3, STK4, PDE3B, USP34, DSE, DYNC1LI1, ARHGEF18, ELL2, WIPF1, ZNF652, RABGAP1L, ENSA, EVI5, FKBP5, NOP10, IL17RA, SNX10, FOXN3, RALGAPA1, FAR2, SRPK2, R3HDM4, PTPRC, WDFY2, PIK3CD, TRAPPC9, DISC1, UPF2, ANKRD44, OSER1, JMJD1C, RUNX1, CR1, SUPT6H, HYCC2, RALBP1, SEPTIN7, PPM1B, SENP7, ANKRD13A, PPP2R3C, TRAPPC5, RTN3, CD58, MED13, MED13L, ZNF638, AP5B1, ARIH1, RASSF2, PIK3CA, EGR1, NUP153, RAD21, ABHD5, HNRNPA2B1, CREM, RSBN1L, OSM, S100A4, ALDH1A2, TG, GABARAP, SLC22A15, HCAR2, DECR1, IL1RN, ARHGAP24, CYTH1, MAP4K4, VSIR, AP2B1, XYLT1, ABTB1, UMAD1, IRAG2, H3-3B, B4GALT1, SH3GLB1, MIA2, TMCC1, HSPBAP1, IL18R1, GCA, FMNL1, ZNF429, IGF2R, NUFIP2, VAV1, VIM, NFYC, ATP2B1, AIF1, FGD3, CTSS, ATP5MJ, KDM7A, CD44, BTNL8, CERT1, RNF149, STAG2, COX6B1, ZNF267, ATP11B, AVL9, PDE4B, GRAMD1A, CTBS, STIM1, DYNLT1, NFKBIZ, CD55, VAV3, GSK3B, RNASEK, MBD2, CCM2, UBE2J1, USP15, SLC25A3, SOCS3, LPCAT1, C1orf56, QSOX1, UBE2D3, BCLAF1, CDC42SE2, SNX6, PPP3CA, NSD1, HNRNPC, DAPP1, BABAM2, IFI30, NIN, FLOT1, ASAP1, POR, TRIB1, RAB7A, SORL1, LRRFIP2, N4BP1, BLTP1, OAZ1, RNF145, NLRP12, H3-3A, PRKCB, ICAM1, STAT1, MYO5A, NSMCE2, IFRD1, SERPINB1, ARGLU1, MACF1, NCOR1, LYZ, LRRK2, SGMS1, SETX, MOB3A, STX11, CYB5R4, AQP9, MYCBP2, PPP1R10, HECW2, DYRK1A, NOTCH1, ABI1, IRF2, TBC1D1, KPNB1, SP110, HSH2D, NINJ1, CDK19, FCAR, LYN, STX3, CD14, ATRX, IKBIP, APLP2, N4BP2L2, EMP3, ZNF407, ACOX1, SH2D3C, ARPC5, B2M, PCNX1, KDM6B, RAB11FIP1, QTGAL, SMG7, RGS2, CXCL16, SKI, QPCT, ARID1A, FAM13B, HMGB1, ZZEF1, FRYL, MAP3K3, COP1, DPYD, PDZD8, KIF13A, ZFP36L2, PSME4, ZSWIM6, OGFRL1, FBXL20, HERC4, NSMAF, RAP1GAP2, CDK13, UIMC1, SMAP2, ZEB2, ASPH, FRMD4B, ATP13A3, DMXL2, BAZ2B, VPS9D1, TZMP1, RAB8B, TLR1, NDUFA1, SQSTM1, ADD3, STX7, CREBBP, PARP8, TIMP2, FNDC3B, PCBP2, BLTP3B, ROCK1, LTB, GALNT7, TCP11L2, ARID1B, ANKRD13D, CLEC4A, RSF1, ACAP2, TCF25, CMIP, FAU, PSMB9, CPD, OGA, PYGL, CASS4, CXCL1, NPTN, MNDA, ERBIN, SELPLG, TNFRSF10C, OSBPL2, PAN3, JAK3, PPP1R15A, RNF111, LRG1, NR6A1, ZNF438, CCNH, MGAM, XBP1, RAB1A, ELOVL5, AKAP13, PARP14, STAT5B, SRSF3, PLAUR, ZDHHC18, MMP24OS, MAPK1, KIDINS220, LYST, FBXW7, SAMD4B, PILRA, TXN, HERC1, ARHGEF40, WNK1, PSME1, DOCK5, UQCR11, CUL3, GRB2, BID, MCTP1, RBM33, PGS1, SLC2A3, STAT6, SAMSN1, ARID4B, IQGAP1, UBAP1, AKAP10, WAS, FCHO2, CFD, IL1RAP, ITGAX, ICAM3, TLR4, FGD4, TMSB4X, MORF4L1, CELF2, AKNA, ACSL1, CHIC2, TANK, CDK14, FNDC3A, WSB1, SPI1, LITAF, S100P, SYAP1, ADAM10, MDM2, KMT2E, MAX, NCOA4, CD82, CBL, HIPK1, COX5B, LARP4B, CEBPD, CSGALNACT1, MAP3K5, DOCK11, JUNB, PPP1R12A, NDUFB1, IPMK, UBA52, CDKN2D, KRAS, TMEM65, WASHC4, NUP214, EPHB1, RFLNB, EEPD1, DDX5, AHCTF1, TRANK1, TKT, GLIPR1, DAZAP2, PPCDC, TNKS, JAK2, ELOB, RICTOR, CD83, ASH1L, SOD2, ECHDC1, PLBD1, FGGY, MME, LMNB1, SYF2, NPEPPS, STK38, NFKBID, RB1CC1, ZFP36L1, LIMD2, PPP6R3, RARA, TUT7, PAIP2, ATXN1, PNISR, SKIL, RCOR1, CCND3, CCNJL, RAB27A, PGK1, ZNF106, KMT2C, VPS13B, SCAF8, CHSY1, RAPGEF2, CEP350, EIF5, AP3B1, RIGI, MPPE1, HLA-DRA, EPC1, ERI1, COPA, FCGR2A, MAPKAPK2, BRWD3, SF3B1, DCP2, CD37, FBXO34, ITCH, BLOC1S1, FNBP1, OXSR1, SON, RALB, SMG1, ZCCHC7, RTF2, ELMO1, PLXDC2, EPS15L1, PKN2, NUMB, EIF1B, ARHGAP30, ANPEP, NFIL3, VMP1, SSBP2, HIVEP1, ZNF148, ATOSA, ACTG1, CEP170, TRIM33, CKLF, CEP63, TMX4, TSC22D2, ELF1, IFITM2, NSD3, SPATA13, RAP1A, IFITM1, TXNIP, ZMYM2, VPS37B, CTSD, TNRC6B, CDK17, MEGF9, PABPC1, RCSD1, BACH1, FBXO11, CLEC4E, BIN2, ETF1, RABGEF1, SLCO3A1, WIPF2, PPFIA1, TBL1XR1, JOSD1, AOAH, STK17A, HAPSTR1, TOM1, LPGAT1, MANBA, TBC1D7, ATF7IP, PIAS1, TGFBR2, CHST11, PPP6R2, PECAM1, CCNL1, ZNF516, TMSB10, ST6GALNAC3, ARHGAP25, DOCK2, ARL5B, DDX3Y, BCAS2, STK40, DICER1, NDE1, SIRPB2, CIB1, GBP2, THBD, ADGRE5, UBC, CCNDBP1, ITM2B, CXCR4, GLRX, RANBP2, UBB, KDM4B, RIPOR2, REL, IFITM3, PXN, NR4A3, CFL1, RP2, RAB18, ATG2A, SKAP2, MCU, RHOQ, ORAI2, RIPK2, SH3BP5, EVI2B, LAMTOR4, RHOG, NT5C2, KDM6A, UBN1, LPIN2, TBC1D14, PPP2R5A, ZNFX1, H2AC6, USP9X, GTPBP1, TSC22D3, XPO6, HNRNPA3, CST7, RNF24, RGS18, GK, BRAF, ZFAND5, TNFSF13B, CACUL1, CCDC125, VPS4B, PLSCR1, RFX2, MAP3K8, AMD1, SMPDL3B, SYTL3, RNF19B, FOSL2, TRAPPC8, FOSB, SMURF1, ATF6, DOCK4

Column: jciinsight-9-184739-s222.xlsx-Supplemental_Table_16-Supplemental_Table_16_The_differential_gene_expression_among_neutrophil_clusters
Genes (995): GPR65, TOP1, NPL, ANKRD17, PLCL2, WWP2, HNRNPA3, B4GALT5, IGF1R, TOMM7, CD83, RTN3, CSRNP1, PHC2, ECE1, ERBIN, ELF2, AQP9, OGFRL1, DDX21, ADAR, LPIN2, CR1, IPMK, TPT1, PKN2, PLXNC1, TLE4, PFN1, NOTCH2, FNIP1, ZNF429, ATP6V0D1, LIMS1, PYCARD, MTHFS, TKT, CCNI, PGD, KIF13A, PPP1R15A, ADGRG3, PYGL, RALB, CD24, PUM2, BIN2, RIGI, IL1RN, LRRK2, AKAP13, OSM, TAP1, PSEN1, RESF1, ISG20, OXSR1, FPR1, ZFP36L1, JARID2, ALOX5AP, MSN, TAPBP, NABP1, PLXDC2, TRIM22, ABCA1, CD74, ZNF292, FAM120A, GNG2, UBR2, ARID4B, RASSF3, ZNF267, ANKRD13A, EPHB1, ZEB1, SOS2, VPS8, IRAK3, SERINC3, RAPGEF2, TOM1, HSD17B11, DNAJA1, HLA-B, MICAL2, PITPNA, TPTE, MX2, BASP1, PLCG2, MAP2K4, IL13RA1, CDC42SE2, ARL15, VAPA, STAT3, ATP13A3, TBC1D12, TUT7, CORO1A, ANP32A, RBM47, CEBPD, ETF1, GATAD2B, TUBA1A, IRAG2, TPST1, CALM1, KDM6B, ABHD5, WFDC2, HYCC2, KLF2, ALPL, PICALM, FAR1, TXN, IFIT2, RNASEK, FOXN3, CCNL1, RGS2, RAF1, CERT1, SPI1, ZC3HAV1, SLC2A3, RNF10, PPP3R1, MYL6, CLEC7A, GK, EIF4E3, LITAF, SLC16A3, MEF2A, N4BP2L2, CALM2, TPR, S100A6, FCHSD2, OST4, RAP1B, LPCAT2, ITPR2, FLOT1, NOP10, MAP3K2, LYZ, LCOR, FNDC3B, OSBPL8, CSGALNACT1, SRSF5, CHCHD2, RAB11FIP1, IL1R2, SARAF, NDEL1, PIP4P2, ETS2, PCMTD1, HDAC4, CRLF3, KAT6A, LRRFIP1, EFHD2, SNX13, ACSL3, ARHGEF40, JUNB, FCAR, PPP1R12B, HRH2, GNAI3, IFI16, AP3B1, SQSTM1, PLEK, MAP3K5, PTPRJ, KLF7, GBP2, RERE, ARIH1, APC, DGLUCY, AP1G1, NPEPPS, ATXN1, FRAT2, MKLN1, CD44, CCL4L2, ARB2A, CHD2, FCGR3A, SYNE2, VPS37B, COX6B1, GSK3B, ATP6V0B, SRP14, JUND, PARP8, TNFRSF1A, NLRP1, B3GNT5, NBN, KLHL21, ZNF652, COX4I1, IFNAR2, SP110, RSAD2, ACAP2, ACTG1, SDCBP, CHST11, TAX1BP1, HNRNPA2B1, NR3C1, CYBA, CLEC4E, ATG16L2, TRIM25, RUBCNL, DAPP1, SCAF11, SEC62, EGR1, FYB1, BLTP1, IP6K1, GBP1, SUB1, FCER1G, IFI6, SH3BP5, NFE2L2, SERF2, MICU1, TLR2, PIAS1, PECAM1, NUP214, CLC, RAP1A, SENP6, STK17B, PPCDC, ALOX5, TPM3, XPO6, MSL1, ADD3, RASA2, SETD2, RHOG, VPS13B, RBM23, SLC43A2, CREBRF, ATP11B, CD58, USP3, GBE1, SPAG9, MYH9, MCTP1, PAK2, ANXA1, TYMP, MRTFA, RAC1, TBC1D22A, SHOC2, ZCCHC2, RIPK2, AFF1, ACTB, SCLT1, IL1R1, RHOH, MYL12B, NFKBIA, FBXL5, CCNH, NSMCE2, MARCKS, TSC22D3, RNF149, MNDA, APOBEC3A, MBNL1, PTMA, FUS, BOD1L1, NCOA4, TRAF3, CDC42SE1, SRPK1, AGO4, ASAH1, N4BP1, IGSF6, COXFA4L3, SH3BGRL3, ZNFX1, RC3H1, MAML3, BTNL8, ATG3, LPGAT1, GAPDH, GBP5, IGF2R, ADGRE3, HMGB1, JAML, ARID4A, IRAK2, WIPF1, DDX3X, RABGAP1L, GNG10, TET3, CXCR4, CYP4F3, CLIC1, MYLIP, MCL1, MGAM, FOXP1, HLA-E, STAT1, UQCR11, ITGAX, ZNF106, ATG7, SERPINB11, RABGEF1, CAMK1D, ZNF516, CPQ, NEK7, BID, DPYD, TBC1D1, MME, ATP6V1B2, CFLAR, IFITM1, RNASET2, UIMC1, EIF2AK2, EEF1A1, RICTOR, FFAR2, IL4R, GABARAP, OSTF1, TMEM131L, ZFP36L2, NCF1, FBXW7, PPP4R1, SORL1, SLC44A2, RNF213, STK40, ITCH, SAMHD1, DOCK4, ANKRD44, CBL, RBPJ, PSAP, IER3, TSPO, INPP5D, STX11, IFIT3, NFKB1, TMCC3, RAB27A, FOXO1, MAP4K4, G0S2, CHD1, HIVEP1, YBX1, IFI30, CD302, EEPD1, GPBP1, LST1, TNFRSF1B, TAGLN2, PTAFR, SAMSN1, ARLN, UBAP1, CXCR2, SLMAP, S100A11, WASF2, HLA-C, GLUL, ANKHD1, SIPA1L1, APBB1IP, ATP11A, SLC8A1, CCND3, AHCTF1, OGA, UBE2W, KIAA0825, BLTP3B, PPIA, ELL2, TET2, DDX60L, RABGAP1, NLRP3, SIK3, RYBP, REPS2, MAPKAPK2, PPP1CB, SERPINA1, PARP9, RGS21, DENND1A, DYSF, UBA52, PTPRC, SLC25A37, ATF6, ATP2B1, TMSB10, TXNIP, MBP, SVIL, KLF3, CDKN2D, CREBBP, FTL, YWHAB, LMNB1, CACUL1, CTSS, ATP6V0E1, IL17RA, IL18RAP, IPCEF1, CD63, REL, CD46, DAPK2, HNRNPC, FGGY, FGD4, PER1, GNB1, GMFG, JAK1, C9orf72, KPNB1, USP10, PPP1R12A, GLT1D1, FBXO33, TRIB1, KLF6, LCP2, RAB31, DISC1, COTL1, SPOPL, DENND3, FTH1, CYB5R4, KDM6A, S100A4, CMTM2, CDC34, CHSY1, BABAM2, HIPK3, HERC5, PNRC1, CPD, PPP3CA, TYROBP, UBXN2B, LSP1, CAP1, LYN, STIM1, CFL1, GTF2I, PAIP2, CYTH4, RAP1GAP2, NR4A3, S100P, LAMTOR4, EMP3, SERP1, GK2, IL6R, MEGF9, TMA7, CYTH1, CSF2RB, SRGN, FRY, TREM1, MAP3K1, CUX1, MKNK1, CDC42, TNFSF13B, PPP1R3B, ENTPD1, RANBP2, STK10, CREM, APLP2, KDM2A, DIP2B, ELF1, YPEL3, RNF24, BACH1, TBC1D13, PARP14, LBR, MAPK11, CD14, CREB1, FGL2, C5AR1, NLRP11, VIM, IRF1, EP300, VAV3, PSTPIP2, BAZ2B, PIK3CD, CUL3, IQGAP2, H3-3B, FGD3, EIF1, PILRA, SPTLC2, RIPOR2, CYRIB, SELL, IFNGR2, PLAUR, RALBP1, SULF2, TNFSF10, ARPC2, PCBP1, ACKR4, B2M, SKIL, RBKS, EXOC6, ADGRE5, HLA-DRA, LY96, CYRIA, DHRS7, S100A9, FAM107B, KLHL2, PHF21A, APOL6, EPSTI1, UBN1, CDK14, MYO1F, CCL4, ELOB, CDC42EP3, FBXL20, FKBP1A, WNK1, NIBAN1, ARHGAP25, VMP1, CPPED1, PELI2, MIF, DHRSX, EML4, XAF1, SMAP2, ZFYVE16, RILPL2, PAG1, STK32B, LRP10, SAT1, JPT1, SETX, DAZAP2, USP32, MX1, IRS2, DOCK2, ACSL4, NFIL3, TNRC6B, SLCO3A1, HSP90AA1, SHISA5, RAPGEF1, FOS, GNAQ, SH3KBP1, SLPI, TIMP2, TGFBR2, MAPK1, MAPK14, NIPBL, TMEM154, TBC1D5, PPM1B, ARHGDIB, TNFAIP2, ROCK1, PTPN12, PACS1, R3HDM4, LIN7A, PTK2B, ZSWIM6, ANTXR2, NAMPT, DMXL2, ZNF438, IFITM3, VNN2, SRPK2, WDFY3, STK31, CCNJL, SKAP2, BCL6, IQGAP1, SERPINB1, OAZ1, DSE, FGR, ITSN2, JOSD1, NUMB, ARFIP1, UBE2K, DOCK11, CYSTM1, DHX34, DUSP1, GPCPD1, FAU, DNAJC3, PHIP, B4GALT1, CD52, SEC14L1, RALY, BRAF, SYK, NAPA, SOCS3, MYO9B, VSIR, CNN2, UBE4B, GIT2, RUNX1, RAB5C, FOSB, ARFGEF1, PLEK2, DOCK5, PPP6R3, IFRD1, FNBP1, SMG1, SLA, ANKRD11, STK38, RAB5A, RNF19B, HIVEP2, MAP1LC3B, SP3, SEMA4D, MIDN, SRRM2, GTPBP1, EIF4G3, ST8SIA4, IL1B, PRKDC, HLA-A, NRBF2, BTG1, DNAJB6, NIN, STXBP5, RSRP1, RB1CC1, RHOA, XRN1, FKBP5, ABTB1, PIK3AP1, RAB8B, NFAM1, GPSM3, CXCR1, USP31, CD69, MIER1, TAGAP, JCHAIN, QTMAN, ICAM1, SLC25A13, S100A12, ARHGAP26, ETV6, PIK3R5, ATP5MG, CIRSR, BTG2, GNA13, PPP1R10, VPS9D1, CSGALNACT2, UBB, TAOK3, ELMO1, CARD8, ZNF148, RNF13, PDZD8, ENSA, TAB2, APAF1, MAP3K8, MYO5A, TBL1XR1, AKNA, PRKCB, SMCHD1, MTPN, DENND5A, USP15, IRF2, ARHGAP30, PDCD4, MXD1, RAB20, TBC1D14, CASP4, PAN3, BRI3, RAB1A, LYST, DGAT2, TNFRSF10C, MED13L, SLC11A1, MAP3K11, STAG2, ARPC1B, ABHD3, ACTR2, FCGR2A, CKLF, GCA, CARD16, SLC45A4, CCNI2, CEBPB, NFAT5, S100A8, ZNF33A, TMSB4X, KATNBL1, IVNS1ABP, UBC, LIMK2, ITPK1, DOCK8, ACSL1, FCGR3B, PCNX1, PTGS2, HSDL2, RELL1, RAB7A, MCTP2, TBXAS1, SEPTIN7, CD55, CSF2RA, MAPK12, ARPC5, NFKBIZ, NINJ1, CEP63, SGK1, UTRN, RAC2, PELI1, RFX2, CNTNAP3, KCNJ15, RGS18, RELB, ISG15, PROK2, MTMR3, CDA, SYAP1, AOAH, CASS4, NUP98, GNG5, CAB39, MBOAT7, MYL12A, STAG1, NEDD9, STEAP4, HCAR3, USP4, LRG1, ATP5F1E, SP140, ELOVL5, TNFAIP3, PGS1, PREX1, PPP2R5A, PHF20L1, CCR1, DDX17, ATP6V0C, PTBP3, LTB, BCAS3, RNF144B, CD53, H3-3A, ATP6V1A, NCOA1, STK3, KMT2C, IFIH1, PFKFB3, P2RY13, SP100, UBL5, EEF1D, ARHGAP15, CCPG1, GNAI2, ZEB2, ATP6V1G1, PSMB9, NSMAF, CELF2, PNPLA8, TMEM140, COX7C, WSB1, TNFAIP6, KIAA0232, CSNK1A1, ZFP36, CXCL8, BAZ1A, SNRK, TMCC1, PDE3B, IFITM2, TRANK1, EHD1, BCL2A1, IER2, TXN2, TMEM71, CLEC2B, KANSL1, AGTPBP1, MAP3K3, USP25, GAB2, ARF4, RSBN1L, NCOA2, DICER1, SUMO2, TANK, AIF1, SLC49A4, SYTL3, STK4, SSH2, ASAP1, ARAP1, NMI, WDR26, PDE4B, ZFAND3, TMX4, VASP, RASSF5, TPK1, TALDO1, CTBS, ANXA11, FMNL1, MANBA, PTEN, TPM4, ITM2B, CCL3L1, MMP25, ANKRD12, CTBP2, TLR4, CCNY, RLF, WTAP, FLI1, NACA, FBXO11, IFIT1, ADGRE2, SH3GLB1, ARPC3, CDK19, KDM7A, ALPK1, SOD2, IL1RAP, AFF4, ST6GALNAC3, FAR2, EPB41, FPR2, PLSCR1, TMBIM4, ICAM3, DUSP11, EGLN1, PHACTR1, TMBIM6, MAML2, SBF2, COP1, FOSL2, NLRC5, IDS, SLC12A6, KIF1B, RNF130, BNIP3L, PRKCH, MAP3K21, PADI4, DYRK1A, ADAM10, ALDH1A2, STK17A, EVI2B
